Paper: PMC9262323
Source: Rummagene, which extracts columns of genes from supplementary tables. Genes are given as human symbols even where the study used another organism, and not in the table's order.

Column: Table1.DOCX-0-Gene
Caption: Click here for additional data file
Genes (5): YTHDF3, IGF2BP3, EGR1, SREBF2, GAPDH
